Gene lists read by software from the paper's tables and supplementary files (Rummagene). Names were converted to human gene symbols, whatever the organism studied; row order is not kept.

Genes (16): ZEB1, ISG15, CDH12, ITGB1, KRT8, PLAUR, KRT18, DHRS9, IFIT2, SPP1, KRT10, MKI67, TOP2A, CENPF, TGFB2, MMP7
Column: nihpp-2023.07.06.547955v1.pdf-7-Unnamed_0

Genes (11): MUC20, AXL, ACE2, TSPAN8, CD74, MMP7, SLPI, TMPRSS2, CTSS, CEACAM1, TMPRSS4
Column: media-2.xlsx-Sheet1-gene
Caption: middle two nucleotides and appended split-initiator HCR sequences using a custom matlab script (see **Supp. Table 1**)

Paper: PMC10350037
